Gene lists read by software from the paper's tables and supplementary files (Rummagene). Names were converted to human gene symbols, whatever the organism studied; row order is not kept.

Genes (335): ACBD3 ACP5 ADAM19 ADAM28 ADK AFF3 AGPAT5 AIDA AIM2 ALOX5 AMFR ANGPTL1 ANKRD13A AP1B1 APPL1 ARHGAP17 ARHGAP24 ARID5B ARL4A ATF7IP ATOSA ATP2A3 AUTS2 BACE2 BACH2 BANK1 BASP1 BCAS4 BCL11A BCL7A BIRC3 BLK BLNK BLOC1S2 BMP2K BTK BTLA C12orf42 CALHM6 CAMK1D CAMK2D CAPG CCDC32 CCDC50 CCR6 CCSER1 CD180 CD19 CD200 CD22 CD24 CD40 CD72 CD79A CD79B CD82 CD83 CDCA7L CDK14 CEPT1 CHD7 CHD9 CHPT1 CIAO2A CIITA CLECL1 CLIC4 CLMB CNR2 COBLL1 COL19A1 COQ7 CPNE5 CR1 CSNK1G3 CTSH CTSZ CXCR5 CXXC5 CYB561A3 CYSLTR1 DAPP1 DCK DDAH2 DENND5B DMXL1 DNAJC10 DRAM2 DUSP22 E2F5 EAF2 EBF1 EIF1B EIF2AK3 ELOVL5 ENTPD1 FADS3 FAM3C FCER2 FCGR2B FCHSD2 FCMR FCRL1 FCRL2 FCRL3 FCRL5 FCRLA FGD2 FUT8 GAPT GGA2 GNA12 GNB5 GNG7 GSAP GUCD1 HDAC9 HHEX HIP1R HLA-DMA HLA-DMB HLA-DOA HLA-DOB HLA-DPA1 HLA-DPB1 HLA-DQA1 HLA-DQB1 HLA-DRA HLA-DRB1 HLA-DRB5 HSH2D HVCN1 ID3 IFNGR2 IFT57 IKZF3 IL4R IRAG2 IRF8 ISG20 ITM2C ITPR1 ITSN2 JCHAIN KDM4B KHDRBS2 KIAA0040 KLHL5 KMO KYNU LARGE1 LAT2 LHPP LMBRD1 LSM10 LY86 LY9 LYL1 LYN LYPLAL1 MARCHF1 MARCHF3 MARCHF9 MARCKS MBD4 MCM5 MEF2A MEF2C METTL21A MGAT5 MICAL3 MIS18BP1 MS4A1 MTMR6 MTSS1 MZB1 NCF1 NCF4 NCOA3 NFKB2 NFKBID NGLY1 NIBAN3 NOTCH2 NT5C NUP58 NUP88 ODC1 OPN3 ORAI2 OSBPL10 OTUD1 P2RX5 P2RY10 PALM2AKAP2 PARP1 PARP14 PARP15 PARVB PAWR PAX5 PDLIM1 PELI1 PHACTR1 PHTF2 PIK3AP1 PIKFYVE PIP4P1 PIP5K1B PKIG PLCG2 PLD4 PLEKHA2 PLEKHF2 PLEKHG1 PLPP5 PMEPA1 PNOC POLD4 POU2AF1 POU2F2 PPM1K PPP1R14A PPP3CA PRDM2 PRKCB PRKCE PRKD3 PTPN6 PWP1 PXK QRSL1 RAB30 RABEP1 RABEP2 RALGPS2 RB1 RCSD1 REL RELB RERE RFX5 RHBDD1 RHBDF2 RIC3 RIPOR1 RNASE6 RNF141 RP9 RRAS2 RUBCNL SCIMP SCPEP1 SEC62 SECISBP2L SEL1L3 SEMA4B SESTD1 SETBP1 SHMT2 SIPA1L1 SIPA1L3 SLC37A1 SLC50A1 SLC9A7 SMARCB1 SMC6 SMIM14 SNX2 SNX22 SNX25 SNX29 SNX9 SP100 SP110 SP140 SP140L SPIB SPINT2 SREBF2 ST6GAL1 STAP1 STEAP1B STRBP STX7 SWAP70 SYK SYNGR2 SYPL1 SYVN1 TAMALIN TAPT1 TBC1D9 TCF3 TCF4 TCL1A TCTN1 TFEB TLE1 TLR10 TMEM154 TMEM156 TMEM243 TNFRSF13B TNFRSF13C TPD52 TRAF5 TRAK1 TRIM38 TRIO TSPAN13 TSPAN3 TSPAN33 TTN TXNDC5 UBE2E2 UBE2J1 UGCG UNC93B1 USP6NL UST UVRAG VCPKMT VEGFB VPREB3 WASHC4 WDFY4 YBX3 ZCCHC7 ZDHHC21 ZNF107 ZNF318 ZNF581 ZNF791 ZNF92
Column: jciinsight-11-199050-s098.xlsx-S2_DEG_B-names

Genes (109): ABLIM1 ANK3 APBB1 AQP3 ATP6V0E2 BACH2 BCL11B BCL2 BEX2 BEX3 BNIP3 CAMK4 CCDC66 CCR7 CD27 CD28 CD3D CD3E CD3G CD4 CD40LG CD5 CD6 CDC14A CFAP36 CHMP7 CSGALNACT1 DGKA EEIG1 FHIT FLT3LG GATA3 GIMAP5 GPR183 HIVEP2 ICOS IL32 IL6ST IL7R INPP4B ITGA6 ITK ITM2A ITPKB LAT LDLRAP1 LEF1 LEPROTL1 LIME1 LTB MAL MAML2 MCUB MGAT4A MLLT3 MPZL3 MYC NCK2 NCOR2 NDFIP1 NELL2 NMRK1 NOSIP OCIAD2 OXNAD1 PASK PBXIP1 PCED1B PIK3IP1 PIM2 PLCG1 PLCL1 PLSCR3 PRKCA RCAN3 RETREG1 RGCC RHOH SATB1 SCML4 SELENOM SELL SERINC5 SESN3 SFXN1 SH3YL1 SIRPG SIT1 SLC7A6 SOCS3 SPOCK2 STMN3 SUSD3 TBC1D4 TC2N TCF7 TESPA1 THEM4 THOC3 TMEM238 TMEM63A TNFRSF25 TNFSF8 TRABD2A TRADD TRAT1 TSHZ2 TTC39C ZEB1
Column: jciinsight-11-199050-s098.xlsx-S2_DEG_CD4_T-names

Genes (35): APBA2 ATP8A1 C12orf75 CARS1 CCL5 CD3D CD3G CD8A CD8B CMC1 CST7 CTSW FBXO32 FCRL6 FGFBP2 GZMA GZMH GZMK GZMM IFNG KLRC4 KLRD1 KLRG1 KLRK1 LCK LYAR NELL2 NKG7 NUCB2 PASK PDE3B PRR5 SAMD3 SH2D1A THEMIS
Column: jciinsight-11-199050-s098.xlsx-S2_DEG_CD8_T-names

Genes (1036): A1BG ABHD12 ABHD15 ABI2 ACAA1 ACER3 ADA ADA2 ADAM15 ADAM19 ADAM28 ADGRG5 ADI1 ADISSP ADPGK AEBP1 AFF1 AFF3 AGPAT2 AGPAT5 AHCY AHI1 AHR AIMP2 AKR1A1 AKR7A2 ALCAM ALDH2 ALG2 ALMS1 ALOX5AP AMZ1 ANKRD11 ANKS1A ANTXR2 ANXA2 ANXA5 AOPEP AP1S2 AP2S1 AP3S1 APAF1 APEX1 APIP APP APPL1 AREG ARF3 ARFGAP3 ARHGAP17 ARHGAP18 ARHGAP24 ARHGAP27 ARHGAP31 ARHGAP5 ARHGEF7 ARID2 ARID3A ARMC10 ARMH1 ARMH3 ARSB ASIP ASPH ATAD2B ATF3 ATF5 ATG101 ATG4C ATOSA ATP13A2 ATP5MC1 ATP6V0B ATP6V1A ATP8B4 ATPAF2 AUTS2 AVEN B4GALT1 BAG1 BAIAP2 BANP BASP1 BATF3 BAZ2B BCL11A BCL3 BCL7A BHLHE40 BICD1 BICD2 BID BLK BLNK BLTP2 BLTP3B BRCA2 BRI3 BRI3BP BTAF1 BTK C12orf75 C1orf162 CACNA2D3 CALCRL CALHM6 CANX CAPG CAPN15 CAPRIN1 CARD11 CARMIL1 CAT CBFA2T3 CBX6 CCDC112 CCDC138 CCDC146 CCDC183 CCDC186 CCDC200 CCDC47 CCDC50 CCDC6 CCDC69 CCDC88A CCNB1IP1 CCR2 CCS CCSER1 CD164 CD1C CD1D CD2AP CD300C CD300LB CD302 CD33 CD36 CD4 CD68 CD86 CDCA7L CDH23 CDK2AP1 CDK2AP2 CDKN1A CDYL CEBPD CEP128 CEP170 CEP43 CEP83 CERS6 CFAP119 CFP CHAF1A CHD1L CHD9 CHKA CHPT1 CIAO2A CIB2 CIITA CIMAP1B CKS2 CLASP2 CLCN5 CLEC10A CLEC4A CLEC4C CLIC2 CLIC3 CLN8 CLTC CMTM3 CNDP2 CNP CNPY3 COBLL1 COL24A1 COL26A1 COLGALT1 COMMD10 COMMD3 COMMD9 COMT COPG1 CORO1C COX5A CPED1 CPNE3 CPPED1 CPSF3 CPT1A CPVL CREB3L2 CREB5 CRTAP CRYBG3 CRYM CSF1R CSF2RA CSF2RB CSNK1E CST3 CSTA CTNNA1 CTNNBIP1 CTNND1 CTSB CTSC CTSH CTSZ CUBN CUEDC1 CUL4B CUX1 CUX2 CXCL16 CXCR3 CXXC5 CYB561A3 CYB5R3 CYBB CYC1 CYFIP1 CYP46A1 CYSLTR1 CYSTM1 CYTH4 CYYR1 DAAM1 DAB2 DACH1 DAPK1 DAPK2 DAPP1 DBNL DCAF12 DCK DCLRE1C DCPS DDAH2 DDB1 DEF8 DENND1B DENND5B DERA DERL3 DHTKD1 DIPK2A DISC1 DMXL1 DNAAF9 DNAJB11 DNAJB4 DNAJC4 DNAJC7 DNASE1L3 DNTTIP1 DPYSL2 DST DTNBP1 DTWD1 DTX2 DUSP22 DUSP3 DUSP5 E2F5 EAF2 ECHDC1 EDEM1 EEPD1 EGLN3 EIF2AK4 EIF4A3 EIF4EBP1 EIF4EBP3 EIF4G3 ELMO1 EMILIN2 ENHO ENTPD1 EOLA1 EPB41L3 EPHB1 ERCC1 ERLIN2 ERN1 ERO1B ESD ETF1 ETV3 ETV6 EXOC6 EXOSC5 F11R F13A1 FAABTP FABP5 FAM53B FARP2 FBP1 FCER1A FCER1G FCGR2B FCGRT FCHSD2 FERMT3 FES FEZ2 FGD2 FGL2 FHIP1A FKBP1A FKBP2 FLNB FLT3 FMN1 FMNL3 FNIP2 FOXN2 FPR3 FRMD4B FUOM FUT7 FYTTD1 G6PC3 GAB1 GAB2 GALK1 GALNT1 GALNT2 GALNT3 GALNT7 GANC GAPT GAS6 GCLC GGA2 GLB1 GLCE GLIPR1 GLO1 GLT1D1 GM2A GMPPB GNA12 GNA15 GNAQ GNB4 GNG7 GOLGA3 GPAT3 GPATCH11 GPM6B GPR183 GRAMD1B GRAMD4 GRK3 GRN GRSF1 GSN GTF2I GZMB H2AC19 H2BC12 HADH HAVCR2 HCCS HDAC2 HDAC9 HDLBP HEATR5B HERPUD1 HEXB HHEX HIGD1A HINT2 HIP1 HIVEP1 HLA-DMA HLA-DMB HLA-DOA HLA-DPA1 HLA-DPB1 HLA-DQA1 HLA-DQA2 HLA-DQB1 HLA-DRA HLA-DRB1 HLA-DRB5 HM13 HMGA1 HPS3 HPS5 HRH2 HS3ST3B1 HSBP1 HSD17B12 HSD17B4 HSDL2 HYI HYOU1 ICAM1 ID1 IDH3A IFI30 IFIT2 IFNAR2 IGFLR1 IGSF6 IKBIP IL13RA1 IL18 IL18R1 IL1B IL3RA IMPA2 INF2 INPP4A INPP5F INSIG1 INSR INTS9 IRF2BP2 IRF4 IRF5 IRF7 IRF8 ISOC2 ITGAE ITM2C ITPR1 ITPR2 IVD JAK2 JAML JCHAIN JKAMP KCNG2 KCNK6 KCTD12 KCTD5 KDM1A KIAA0513 KIAA0930 KIF5B KLF10 KLF16 KLF4 KLHL6 KMO KYNU LAIR1 LAMP5 LAMTOR2 LAP3 LAPTM4A LDLRAD4 LEKR1 LEPROT LGALS1 LGALS2 LGALS9 LGMN LHFPL2 LILRA4 LILRB1 LILRB4 LIMD1 LMNA LMNB2 LMO2 LPGAT1 LPXN LRRC25 LRRC26 LRRK1 LTBR LTV1 LY86 LY96 LYN LYPLA1 LYZ MACROH2A1 MALT1 MAML3 MAN1A1 MAN2B1 MANBA MAP1A MAP2K6 MAP3K14 MAP3K2 MAP3K20 MAP3K8 MAP4K1 MAP4K3 MAPKAPK2 MAPKAPK3 MARCHF1 MARCHF2 MBOAT7 MCCC1 MCM5 MCOLN2 MCTP1 MCUR1 MDFIC MDN1 MED12L MED26 MEF2A MEF2C MEF2D MFSD1 MFSD12 MGLL MGST1 MGST2 MICAL1 MIDEAS MIF4GD MIIP MILR1 MIS18BP1 MKKS MKLN1 MLEC MLF2 MMP23B MNDA MOB1B MOB3A MPEG1 MPST MPZL1 MRPL15 MRPL36 MS4A4A MS4A6A MSRB2 MTCH2 MTCL2 MTDH MTHFD2L MTMR1 MTMR10 MTMR14 MTMR6 MTURN MX1 MXD4 MYBL2 MYCBP MYCL MYD88 MYDGF MYL6B MYO15B MYO1E MYO5A MYO9A MYOF MYOM2 MZB1 N4BP2 N4BP2L1 NAA25 NADK NAGA NAGK NANS NAPRT NBPF14 NBPF26 NCF1 NCF4 NCKAP1L NCOA4 NCSTN NDRG1 NDRG2 NDUFA7 NDUFV2 NEGR1 NENF NFE2L3 NFX1 NGLY1 NIBAN3 NIPA2 NIPSNAP3A NKIRAS2 NME1 NME4 NOPCHAP1 NPC1 NPC2 NQO2 NR3C1 NR4A3 NRDC NREP NRP1 NRROS NUDT1 NUDT22 NUDT5 NUP42 NUS1 OAS1 OFD1 OGFRL1 OGT OPN3 ORAI3 OS9 OSBPL11 OSBPL3 OSTC OTULIN OTULINL OXSR1 P2RX1 P2RY14 P2RY6 P3H2 P4HB PACC1 PACS2 PACSIN1 PACSIN2 PAIP1 PAK1 PALD1 PARP10 PARVB PARVG PBX2 PBX3 PCBD1 PDE4B PDIA4 PDIA6 PDPK1 PDXP PEA15 PFDN2 PFKFB2 PGD PGGT1B PGLS PHACTR1 PHB1 PHEX PHLPP1 PHLPP2 PHPT1 PHTF1 PI4KA PIK3AP1 PIK3CG PIP4P2 PIP5K1A PLAAT3 PLAC8 PLAGL1 PLBD1 PLD4 PLEK PLEKHO1 PLIN3 PLK2 PLP2 PLSCR1 PLXNA4 PLXNB2 PMEPA1 POLB POLK PON2 PPARA PPCDC PPIF PPM1G PPM1J PPM1K PPP1R14A PPP1R14B PPP1R9B PRCP PRDX3 PRKAR2B PRKCD PRKRA PRMT2IP PRMT7 PRMT9 PRXL2A PSENEN PTBP3 PTCH2 PTCRA PTGDS PTK2 PTMS PTPMT1 PTPRE PTPRS PTRHD1 PTTG1IP PXK PYCARD QDPR QKI R3HDM1 RAB11FIP1 RAB31 RAB32 RAB34 RAB4B RABGAP1L RANBP2 RAP1GDS1 RAP2A RAPGEF1 RAPGEF2 RASA4 RASD1 RASSF2 RASSF4 RBM47 RBMS3 RBPJ RBX1 RCC2 RELL1 RELT REPIN1 RFTN1 RGS1 RGS18 RGS2 RGS7 RHEX RILP RIPOR1 RNASE6 RNASEH2B RNF11 RNF130 RNF144B RNF24 RNF5 RNH1 RNPEP ROGDI RPN2 RPS6KA2 RPS6KA4 RRAGC RRBP1 RREB1 RRM2B RTN1 RUBCN RUBCNL RUFY3 RUNX2 SAMD12 SAP130 SCAMP4 SCAMP5 SCARB1 SCARB2 SCMH1 SCN9A SCNM1 SCRN1 SCT SEC13 SEC24D SEC61A1 SEC63 SEL1L3 SELENOS SEMA3C SEMA4A SEPHS1 SEPTIN11 SEPTIN2 SERPINB8 SERPINF1 SERPINF2 SERTAD2 SETBP1 SETD7 SFMBT2 SFT2D1 SFT2D2 SH2B3 SH2D3C SH3BP4 SH3D19 SH3TC1 SHD SHTN1 SIDT1 SIK1 SINHCAF SIRPB1 SKAP2 SLAMF7 SLC12A9 SLC15A3 SLC15A4 SLC18B1 SLC1A4 SLC1A5 SLC20A1 SLC23A2 SLC2A1 SLC2A6 SLC2A9 SLC30A5 SLC35A3 SLC35E1 SLC35F3 SLC37A1 SLC39A6 SLC41A2 SLC43A3 SLC60A2 SLC66A2 SLC7A1 SLC7A5 SLC8A1 SLC9A7 SLFN11 SMARCB1 SMC6 SMCO4 SMIM14 SMIM3 SMIM5 SMPD3 SNAI1 SNCA SND1 SNRNP25 SNX18 SNX4 SNX9 SOX4 SPATS2 SPATS2L SPCS3 SPECC1 SPI1 SPIB SPINT2 SPNS3 SPOPL SPTLC2 SRD5A1 SRGAP2 SRGAP2B SRP72 SSR1 SSR3 ST14 ST3GAL2 ST3GAL4 ST6GALNAC4 STK11IP STK3 STK38L STMN1 STRBP STT3A STX18 STX7 SULF2 SUSD1 SUSD6 SYK SYNGR1 SYNGR2 TACC1 TAMALIN TARBP1 TASL TASP1 TATDN3 TAX1BP3 TBC1D4 TBC1D7 TBC1D8 TBC1D9 TBC1D9B TBL1XR1 TCF3 TCF4 TDRD3 TENT4A TET2 TEX2 TFEC TFPT TGFBI THEMIS2 THOC6 THUMPD2 TIFAB TIGAR TIMM13 TIMM8B TIMP2 TIPARP TIPE2 TLR7 TLR9 TM9SF1 TM9SF2 TMA16 TMED10 TMED3 TMED9 TMEM107 TMEM109 TMEM141 TMEM14C TMEM208 TMEM268 TMEM38B TMEM39A TMEM39B TMEM8B TMT1A TMX1 TMX3 TNFRSF21 TNFSF13 TNFSF13B TNNI2 TNS3 TOR3A TP53I11 TP53I13 TPM2 TPP1 TRAF4 TRAK1 TRAM1 TRDMT1 TRIM5 TRIO TRIT1 TRMT6 TRPM2 TSEN34 TSPAN13 TSPAN3 TSPAN33 TTC7A TTYH2 TUBA1C TUBB6 TUBGCP3 TXN TXNDC17 TXNDC5 TYROBP UBE2A UBE2E2 UBE2E3 UBE2J1 UBE2W UBL7 UCHL3 UCK2 UGCG ULK1 UNC119 UNC93B1 UPK3A USF2 USP24 UST UTP6 UVRAG VASH1 VAV3 VCL VEGFB VEZF1 VPS25 VPS35 VRK2 WARS1 WDFY2 WDFY4 WDR41 WDR74 XPNPEP1 XYLT1 YIF1B YWHAE YWHAG ZBTB18 ZDHHC14 ZDHHC17 ZDHHC21 ZDHHC24 ZDHHC4 ZFAT ZFHX3 ZFYVE26 ZMIZ1 ZMIZ2 ZMPSTE24 ZNF124 ZNF385A ZNF467 ZNF487 ZNF710 ZNF736 ZNF787 ZNF789 ZNF791 ZNF852 ZNRF2
Column: jciinsight-11-199050-s098.xlsx-S2_DEG_DC-names

Genes (1064): AAAS AAMDC ABCB1 ABCC1 ABCC4 ABHD10 ABI2 ABO ABRAXAS1 ACACA ACADM ACBD6 ACOT13 ACOT2 ACSM3 ACSS1 ACY3 ADA ADAM28 ADAT2 ADGRG6 AFF1 AFF3 AFMID AGPAT5 AGPS AHCY AHCYL1 AHI1 AIF1 AIMP2 AK3 AKR1A1 AKR1C3 ALCAM ALDH1A1 ALDH2 ALS2 AMD1 ANGPT1 ANKMY2 ANKRD10 ANKRD27 ANKRD28 ANKRD36 ANKRD36C ANKRD54 ANTXR2 AOPEP APEX1 APIP ARHGAP22 ARHGAP32 ARHGAP5 ARHGEF2 ARHGEF40 ARL2 ARL3 ARMC10 ARMC8 ARMCX1 ARMCX3 ARMCX6 ARMH1 ARV1 ASH2L ASPH ATG10 ATG4C ATP1B1 ATP23 ATP2C1 ATP5F1A ATP5F1C ATP6V0A2 ATP8B4 ATPAF2 ATXN10 ATXN2 ATXN7L3B AUTS2 AVP B3GNT2 BAALC BAZ2B BCAT1 BCKDHB BCKDK BCL11A BCL7A BCOR BDH2 BEX2 BEX3 BEX4 BICD1 BKGD BLMH BMP2K BRD8 BRF1 BSCL2 BTBD2 BTBD3 BTD BTK BZW2 C11orf68 C12orf76 C1QTNF4 C20orf96 C8orf82 C8orf88 CABLES1 CACNB2 CALCRL CALN1 CAMLG CAPG CAPN1 CAPRIN1 CARD19 CASD1 CASP3 CASP6 CASTOR2 CAT CAVIN1 CAVIN2 CBFA2T3 CCDC125 CCDC138 CCDC14 CCDC171 CCDC200 CCDC28B CCDC6 CCDC88A CCNB1IP1 CCNG1 CCNG2 CCS CCSER1 CCT2 CCT4 CCT6A CCT8 CD109 CD164 CD2AP CD34 CD38 CD59 CD82 CDADC1 CDC42BPA CDCA7L CDIP1 CDK14 CDK2AP1 CDK4 CDK6 CDKN1C CENPU CEP170 CEP20 CEP43 CEP68 CEP70 CEP83 CFAP20 CFAP210 CFAP36 CFAP68 CHD1L CHD9 CHKA CHPT1 CHRM3 CHST11 CHST13 CISD2 CKAP2 CKAP5 CKB CKS2 CLEC11A CLIC2 CLIP2 CLNS1A CLTA CLU CMBL CNNM2 CNOT10 CNRIP1 COL24A1 COMMD3 COMMD7 COMT COPB2 COPG2 COPRS COQ5 COQ8A COQ8B CPA3 CPLANE1 CPNE8 CPT1A CPXM1 CRACD CREB3L4 CREG1 CRHBP CRPPA CRYGD CSF2RB CSNK1E CSPP1 CSTF3 CSTPP1 CTDSPL CTNNBL1 CTSF CUEDC2 CUX1 CXXC5 CYB5R3 CYTH2 CYTL1 DACH1 DAPK1 DARS1 DBN1 DCAF13 DCTN2 DCTPP1 DDAH2 DDHD2 DDX1 DENND1B DENND6B DEPTOR DERA DFFA DHRS4L2 DIPK1B DKC1 DNAAF2 DNAJB6 DNAJC4 DNMT3A DNTTIP1 DOCK7 DOK1 DPF2 DPPA4 DPY19L2 DPYSL3 DRC8 DST DTD1 DTWD1 DUSP10 DUT DYNC2I1 DYRK4 DYTN E2F5 EAF2 EBNA1BP2 EBPL ECI2 EFHC1 EFHC2 EGFL7 EHBP1 EHMT2 EIF2AK4 EIF3M EIF4EBP3 EIF4G3 ELMO1 ELP6 EMID1 ENG ENOSF1 EPDR1 ERAL1 ERCC8 EREG ERG ERGIC3 ERLIN2 ERMP1 ESD ETFRF1 ETS2 ETV6 EVA1B EXD3 EXOC6 EXOSC4 EZH2 F11R F2R FABP5 FADS1 FADS2 FAH FAHD2A FAHD2B FAM117A FAM216A FAM228B FAM229B FANCL FAR2 FARSA FBXO7 FBXW9 FCER1A FER FES FEZ2 FHIP2A FHL1 FHL3 FIBP FKBP3 FKBP4 FLT3 FMC1 FNBP1L FOCAD FRMD4B FRY FSCN1 FUNDC1 G6PC3 GABPB1 GALNT1 GALNT2 GALNT7 GAMT GAPT GAR1 GAREM1 GATA1 GATA2 GCSH GET1 GGCT GKAP1 GLUL GMPR GMPR2 GNA12 GNA15 GNAI1 GNAQ GNB4 GOLIM4 GOLPH3 GP1BB GPR141 GPSM2 GPX7 GRB10 GRHPR GSE1 GSN GSTM2 GSTZ1 GTF2I GTF3C3 GUCY1A1 GUCY1B1 H1-0 H1-2 H1-3 H1-4 H2AC13 H2AC17 H2AC18 H2AC19 H2AC25 H2AC6 H2AC8 H2BC11 H2BC12 H2BC21 HACD1 HACD3 HADH HADHA HADHB HAT1 HAUS1 HAUS4 HDAC2 HDAC8 HDGFL2 HDGFL3 HEATR5B HEBP1 HEMGN HENMT1 HERC2 HHEX HIBCH HLA-DMA HLA-DRA HLTF HMG20B HMGA1 HMGA2 HMGB3 HMGN3 HNRNPAB HOXA10 HOXA3 HOXA7 HOXA9 HPGD HPGDS HPRT1 HPS4 HSBP1 HSD17B11 HSD17B12 HSD17B4 HSH2D HSPA1A HSPA1B HSPD1 HTRA2 HYI IARS1 ICA1 ICAM4 ID1 IDH2 IFT43 IFT52 IFT74 IFT88 IFTAP IGBP1 IGF2BP2 IGFBP7 IGSF10 IKZF2 IL18 IL3RA ILF2 IMPA2 IMPDH2 ING2 ING4 INKA1 INO80C IP6K2 IPO11 IPO5 IQGAP2 IRF2BP2 IRF5 ISOC2 ISYNA1 ITGA4 ITGA9 ITM2C ITPR1 ITPR2 ITPRID2 JAGN1 JAKMIP2 JKAMP JUP KANSL1L KAT2A KATNBL1 KCNN4 KCNQ5 KDELR1 KDM1A KDM4A KDM5B KEAP1 KHDRBS2 KIAA1586 KIF27 KIF9 KIFAP3 KIT KLF10 KLHL6 KRT18 L3MBTL4 LAGE3 LAPTM4A LAPTM4B LARP1B LAT2 LATS2 LCMT1 LDAF1 LDOC1 LEPROT LETMD1 LGALS9 LMNA LMNB2 LMO2 LMO4 LPCAT2 LRBA LRMDA LRRC28 LRRC41 LRRFIP2 LSM2 LTBR LTC4S LUC7L3 LXN LYL1 LYPLA1 LZTFL1 MACROH2A1 MAGED1 MAGED2 MAGEF1 MALRD1 MAML3 MAN1A1 MAN2A2 MAP4K3 MAP4K5 MAP7 MAP7D3 MAP9 MAPK8 MAPKAPK3 MAST4 MAZ MBOAT7 MBTD1 MCCC1 MCM7 MDK ME3 MED12L MED17 MEF2C MEIS1 MEST METTL3 MFSD6 MGLL MGME1 MGST1 MGST2 MIB1 MINPP1 MLC1 MLEC MLF2 MLLT10 MLLT11 MMAB MMADHC MMRN1 MOB1B MPC2 MPG MPIG6B MPP1 MPST MRPL15 MRPL16 MRPL32 MRPL37 MRPL42 MRPL45 MRPL57 MRPS2 MRPS27 MRPS33 MSH2 MSI2 MSRB3 MTA1 MTF2 MTHFD2L MTURN MTX2 MVB12A MYADM MYB MYCN MYCT1 MYG1 MYL6B MYO15B MZB1 MZF1 N4BP2 NAA38 NAA80 NAALADL1 NAALADL2 NASP NBAS NBDY NBEA NCF4 NCOA4 NCOA7 NDN NDUFAF6 NDUFB5 NDUFS4 NECTIN2 NEGR1 NENF NET1 NFE2 NFE2L3 NFIA NFKBIL1 NFU1 NFYB NIPSNAP1 NIPSNAP3A NIT1 NKAIN2 NLK NMD3 NME1 NME4 NME7 NMI NOA1 NOB1 NOL4L NOL8 NONO NOPCHAP1 NOTCH2NLA NPDC1 NPR3 NREP NRIP1 NRROS NSD2 NSMAF NT5C NT5C2 NT5M NTPCR NUCB2 NUDT2 OBSL1 ODR4 OGFOD2 OLA1 ORAI2 ORAI3 OSBPL1A OSBPL3 OSGEP OSTC P2RX1 P2RY14 P3H1 PABIR3 PACC1 PADI4 PAFAH1B3 PAICS PAIP1 PALM2AKAP2 PAPSS1 PARP1 PARVB PAWR PBX1 PBX3 PCBD1 PCCB PCDH9 PCED1A PDE6G PDK2 PDLIM1 PDXP PDZD2 PDZD8 PEBP1 PFDN4 PGAP2 PGD PGRMC1 PHACTR1 PHACTR4 PHB2 PHF14 PHF6 PHF7 PHLPP1 PHTF1 PHYH PIGP PIP5K1B PITRM1 PKD2 PKIG PLA2G4A PLA2G6 PLAGL1 PLCB4 PLD4 PLEKHA5 PLIN3 PLTP PMF1 PMS2 PNN POLB POLD2 PPFIBP1 PPM1H PPOX PPP1R14B PPT2 PRDX1 PRDX3 PRDX4 PRDX6 PRELID2 PRIMPOL PRKACB PRKAR2B PRKCI PRKG1 PRKG2 PRKRA PRMT1 PRMT5 PROM1 PRPS2 PRSS57 PRXL2C PSMB5 PSMB7 PSMG1 PSTPIP2 PTBP2 PTGS1 PTMS PTOV1 PTRHD1 PTTG1IP PXMP2 QPRT QTGAL QTRT1 RAB13 RAB34 RAB37 RABGAP1 RAMP1 RAPGEF2 RASA4 RASD1 RBBP4 RBFA RBIS RBPMS RCC2 RCN1 RDX REC8 REPIN1 RERE RFX2 RFX3 RFX7 RGS1 RHEX RHOBTB3 RIMKLB RNASEH2B RNF130 RNF220 RNF24 RNF41 ROBO3 RPAIN RPGR RPUSD4 RTL8A RTN3 RTRAF RUNX1 RUNX2 RUVBL2 RXYLT1 S100PBP SAP30 SCAI SCCPDH SCHIP1 SCMH1 SCRN2 SDCCAG8 SDE2 SEH1L SEM1 SEMA3C SEPTIN11 SEPTIN5 SERPINB1 SERPINB6 SERPINE2 SERPING1 SFXN4 SHF SHMT2 SIAH1 SIL1 SLC12A6 SLC24A3 SLC25A29 SLC25A36 SLC27A5 SLC35D2 SLC37A1 SLC39A3 SLC39A4 SLC39A8 SLC40A1 SLC50A1 SLC9A7 SMAD5 SMARCB1 SMARCC1 SMARCE1 SMC2 SMC4 SMIM24 SMIM26 SMIM3 SMIM30 SNCA SNRNP25 SNRPD1 SNRPE SNX5 SOCS2 SOX4 SPAG16 SPARC SPART SPATC1L SPATS2 SPIN1 SPINK2 SPINT2 SPNS3 SPPL2B SPTLC2 SRP72 SSBP2 ST3GAL3 ST3GAL4 ST8SIA6 STAM STAT5A STING1 STK3 STK32C STK33 STMN1 STMP1 STOML2 STON2 STRBP STT3A STT3B STXBP5 STYXL1 SYNC SYNGR1 SYPL1 TAF1D TAFA2 TAL1 TALDO1 TAOK3 TAPT1 TARBP1 TARS1 TASL TASP1 TATDN1 TBC1D32 TCEAL1 TCEAL3 TCEAL4 TCEAL8 TCF4 TCP1 TEC TENT5A TERF1 TESMIN TESPA1 TEX10 TEX30 TFDP2 TFG TFPI TFRC TGFBRAP1 TGIF2 THG1L THUMPD2 TIA1 TIMM13 TIMP3 TKT TM7SF3 TMA16 TMED3 TMEM14C TMEM18 TMEM220 TMEM256 TMEM38B TMEM65 TMEM69 TMEM9 TMEM91 TNFRSF1A TNRC18 TNS3 TOMM34 TOP2B TOX TP53BP1 TP53I3 TP53INP1 TPGS2 TPM1 TPRKB TRAF7 TRDMT1 TRIM13 TRIM24 TRIM28 TRIM58 TRIM73 TSC22D1 TSEN15 TSEN34 TSLIG3B TSPAN2 TSPAN3 TSPYL4 TSTD2 TTC27 TTC7B TTC9C TTLL5 TUBA1C TUBB TVP23C TWSG1 TXN TXNDC5 TXNL1 UBA7 UBE2E1 UBE2E3 UFC1 ULK4 UNC45A UPF3B UQCRC2 UROD USE1 USP22 USP6NL UTP14A VAT1 VAV3 VEZT VKORC1 VPS25 VPS72 WASHC1 WBP1 WDFY2 WDPCP WDR13 WDR18 WDR41 WRN WRNIP1 XPNPEP3 XTBD1 XXYLT1 YARS1 YBX3 YEATS2 YIPF2 YIPF3 YWHAE YWHAG ZBED3 ZBTB16 ZBTB20 ZBTB8A ZCRB1 ZDHHC2 ZDHHC21 ZFAND1 ZKSCAN1 ZMAT1 ZMIZ1 ZMYM4 ZMYM5 ZMYND8 ZNF121 ZNF124 ZNF22 ZNF254 ZNF280D ZNF326 ZNF358 ZNF385D ZNF428 ZNF43 ZNF445 ZNF496 ZNF521 ZNF544 ZNF580 ZNF593 ZNF654 ZNF69 ZNF704 ZNF711 ZNF804A ZNF827 ZNF84 ZNF852 ZNRF1 ZRANB3 ZSCAN18
Column: jciinsight-11-199050-s098.xlsx-S2_DEG_HSPC-names

Genes (102): AHR ANKRD28 AREG ARL4A ATP8B4 BCL3 C11orf21 C16orf54 CAPG CARD19 CCDC200 CCND2 CDC14A CRACR2A CSRNP1 CTSW CXXC5 ERN1 FRY FXYD7 GADD45G GATA3 GIMAP6 GPR65 HMGCS1 HOPX HPGD HSH2D IFFO2 IL18R1 IL2RA INPP4B ITGB1 ITM2C KIT KLF10 KLRB1 LAT2 LMNA LMO4 LSR LTA4H MAF MAFF MAP3K8 MBOAT7 MDFIC MGAT5 MPZL3 NCALD NCR3 NFKB1 NIBAN1 NPDC1 NRIP1 NSUN6 NXT1 PHTF2 PIM3 PLP2 PRMT9 PRNP PRR7 PTCH2 PTGDR PTPN7 RAB37 RCBTB2 REEP3 RFX2 RHOB RPS6KA3 RRBP1 RUNX2 SCART1 SEC11A SEPTIN11 SGSM3 SMAP1 SOX4 SPINK2 SSBP2 STAM SVIL SYTL3 TAMALIN TCAF2 TESPA1 TIMP1 TMX4 TNFRSF18 TNFRSF25 TNFRSF4 TOX TSNAX TSPAN2 TSPAN32 UST XCL1 XCL2 ZBTB16 ZMIZ1
Column: jciinsight-11-199050-s098.xlsx-S2_DEG_ILC-names

Genes (1294): ABCA1 ABHD2 ABHD5 ABR ACAP2 ACER3 ACOT9 ACSL1 ACSL3 ACSL4 ACSL5 ACTR2 ADA2 ADAM15 ADAM17 ADAP1 ADAP2 ADGRE2 ADGRE5 ADISSP ADM ADPGK AFTPH AGAP3 AGFG1 AGO4 AGPAT2 AGPAT3 AGPAT4 AGTPBP1 AGTRAP AHCTF1 AHCYL1 AHR AIF1 AKIRIN2 AKR1A1 ALDH1A1 ALDH1A2 ALDH2 ALDH3B1 ALOX5 AMPD2 ANKRD13A ANKRD17 ANKRD28 ANKS1A ANO6 ANPEP ANTXR2 ANXA2 ANXA5 AOAH AP1B1 AP1G1 AP1S2 AP2A1 AP2S1 AP3B1 AP3S2 APAF1 APLP2 APOBEC3A APOBR APP AQP9 ARAP1 ARF3 ARHGAP24 ARHGAP26 ARHGAP27 ARHGEF40 ARID1A ARID3A ARIH1 ARL15 ARL5B ARL8B ARMH1 ARMH3 ARPC5 ARRB1 ARRB2 ARSB ARSG ASAH1 ASAP1 ASGR1 ATAD2B ATF3 ATF6 ATG16L2 ATG3 ATG7 ATOX1 ATP11A ATP13A3 ATP1B3 ATP2A2 ATP2B1 ATP5MJ ATP6V0B ATP6V0D1 ATP6V1A ATP6V1B2 ATP6V1F ATXN1 ATXN2 AVL9 AZI2 AZIN1 B4GALT1 B4GALT5 BACH1 BAIAP2 BASP1 BAZ2B BCAS3 BCKDK BCL2A1 BCL2L11 BCL3 BCL6 BEST1 BICD2 BID BIN3 BLOC1S1 BLTP2 BLTP3B BLVRA BLVRB BMP2K BNIP3L BRI3 BST1 BTAF1 BTBD7 BTK C19orf38 C1orf162 C5AR1 C6orf62 C9orf72 CAB39 CACUL1 CALHM6 CAMK1 CAMK1D CAMKK2 CAPG CAPNS1 CAPZA1 CAPZA2 CARD16 CARD19 CARD9 CARS2 CASP1 CAST CAT CBL CBR1 CCDC200 CCDC69 CCDC88A CCDC88B CCL3 CCNY CCPG1 CD14 CD151 CD163 CD1D CD300C CD300E CD300LF CD302 CD33 CD36 CD4 CD58 CD68 CD83 CD86 CD93 CDA CDC42EP3 CDH23 CDK19 CDK2AP1 CDKN1A CDYL CEBPA CEBPB CEBPD CELF1 CEP170 CERS6 CERT1 CFD CFP CHD1 CHKA CHMP1B CHMP2A CHMP4B CHP1 CHST11 CHST15 CHSY1 CIITA CIMAP1B CKAP4 CLCN7 CLEC12A CLEC4A CLEC4E CLEC7A CLIC4 CLIP1 CLIP4 CLMN CLTA CLTC CMIP CMTM6 CNIH4 CNPY3 COLGALT1 COMMD9 COMT COP1 COQ2 CORO1C CPD CPEB2 CPEB4 CPNE8 CPPED1 CPQ CPVL CR1 CREB5 CREBBP CREG1 CRISPLD2 CRK CROCC CRTAP CSF1R CSF2RA CSF3R CSGALNACT2 CSNK1A1 CST3 CSTA CSTB CTBP2 CTNNA1 CTNNB1 CTSA CTSB CTSD CTSH CTSS CTSZ CUX1 CXCL16 CXCL2 CXCL8 CYB5R4 CYBB CYFIP1 CYP1B1 CYP27A1 CYRIA CYRIB CYSTM1 DAPK1 DAPP1 DDX60L DEF8 DENND10 DENND1A DENND3 DENND4B DENND5A DHRS4 DHRSX DHX34 DIAPH1 DIAPH2 DICER1 DIP2B DISC1 DMXL2 DNAAF9 DNAJB12 DNAJC13 DNAJC5 DNTTIP1 DOCK2 DOCK4 DOCK5 DOCK8 DOK3 DOT1L DPEP2 DPYD DPYSL2 DUSP22 DUSP23 DUSP6 DYRK1A DYSF E2F3 EAF1 ECE1 ECPAS EEIG2 EEPD1 EFHD2 EGR1 EHBP1L1 EIF2AK3 EIF4E2 EIF4EBP1 EIF4G3 ELF2 ELF4 ELL ELL2 ELMO1 EMILIN2 ENSA ENTPD1 ENY2 EP300 EPB41L3 EPN1 EPSTI1 ERC1 EREG ERGIC1 ERICH1 ETF1 ETS2 ETV6 EVI2A EVI2B EVI5 EXOC4 EXT1 F13A1 FAM110A FAM120A FAM168A FAM193A FAM91A1 FAR1 FBP1 FBXL20 FBXL5 FBXO11 FBXO34 FBXO42 FBXW7 FCAR FCER1G FCGR1A FCGR2A FCGRT FCHSD2 FCN1 FES FEZ2 FGD2 FGD4 FGL2 FGR FKBP15 FKBP1A FLII FNDC3A FNDC3B FNIP1 FNIP2 FOSL2 FOXK2 FOXO3 FPR1 FRMD4B FRY FUOM G0S2 GAA GAB2 GABARAPL1 GABBR1 GAK GALK1 GALNT1 GALNT2 GALNT7 GAPT GAS7 GASK1B GBF1 GCA GCH1 GGA3 GK GLB1 GLIPR1 GLIPR2 GLRX GLT1D1 GLTP GLUL GM2A GNA12 GNA13 GNA15 GNAQ GNB1 GNB4 GNG10 GNG5 GNS GPATCH2L GPBAR1 GPCPD1 GPD2 GRB2 GRINA GRK2 GRK3 GRN GSAP GSK3B GSN GSR GSTO1 HACD4 HBEGF HCAR3 HCK HDAC4 HDAC9 HDLBP HEBP1 HEBP2 HEXB HGSNAT HHEX HIF1A HIPK3 HIVEP1 HK1 HK2 HK3 HLA-DMA HLA-DMB HLA-DPA1 HLA-DPB1 HLA-DQB1 HLA-DRA HLA-DRB1 HLA-DRB5 HM13 HMOX1 HNMT HOOK3 HPS3 HRH2 HSBP1 HSPA1A HSPA1B HSPBAP1 HTT HVCN1 ICAM1 IER3 IFI30 IFITM3 IFNGR1 IFNGR2 IGSF6 IL10RB IL13RA1 IL15 IL17RA IL1B IL1RN IL3RA IL6R IMPA2 IMPDH1 INPP5A INPP5D INPPL1 INSIG1 INSR IPMK IQCN IQGAP1 IQSEC1 IRAK3 IRF5 IRF8 IRS2 ITGAM ITGAX ITPK1 ITPR2 ITPRID2 JAK2 JAML JARID2 JAZF1 JDP2 JMJD1C JMJD6 JOSD2 JPT1 KCNE3 KCNQ1 KCTD12 KCTD20 KDM1B KDM3B KDM4B KDM6A KDM6B KDM7A KIAA0232 KIAA0319L KIAA0513 KIAA0930 KIF13A KIF13B KIF1B KLF10 KLF4 KLF7 KLHL15 KLHL18 KLHL2 KLHL5 KMT2C KSR1 KYNU LACTB LAMP2 LAMTOR1 LAMTOR2 LAP3 LARP4B LASP1 LAT2 LCORL LDLR LDLRAD4 LEPROT LFNG LGALS1 LGALS2 LGALS3 LGALS9 LILRA1 LILRA2 LILRA5 LILRB1 LILRB2 LILRB3 LILRB4 LIMK2 LIMS1 LMO2 LPCAT1 LPCAT2 LPGAT1 LPP LRMDA LRP1 LRRC23 LRRC25 LRRC8D LRRFIP2 LRRK1 LRRK2 LST1 LTA4H LTBR LY86 LY96 LYL1 LYN LYST LYZ MACROH2A1 MAFB MAFF MAML3 MAN1A1 MAN2B1 MAN2C1 MANBA MAP2K1 MAP2K3 MAP3K1 MAP3K11 MAP3K2 MAP3K20 MAP3K3 MAP3K5 MAP3K8 MAP4K3 MAP4K4 MAPK1 MAPK14 MAPK6 MAPKAPK2 MAPKAPK3 MARCHF1 MARCKS MARK2 MAST3 MBD2 MBOAT7 MBP MCRIP2 MCTP1 ME2 MED13 MED13L MEF2A MEF2C MEF2D MEFV MEGF9 METRNL METTL9 MFSD1 MGAT1 MGRN1 MGST1 MGST2 MICAL2 MICU1 MID1IP1 MIDN MINK1 MIS18BP1 MLXIP MNDA MOB1A MOB3A MPEG1 MPP1 MPST MRPL23 MRTFA MS4A6A MS4A7 MSRA MSRB1 MSRB2 MTHFD2 MTMR11 MTMR14 MTMR3 MTMR6 MTPN MTSS1 MX2 MXD1 MYADM MYD88 MYO15B MYO1F MYO1G MYO5A MYO9B MYOF NAA38 NAAA NABP1 NACC2 NADK NAGA NAGK NAIP NAMPT NANS NAPRT NBEAL2 NBN NBPF14 NBPF19 NBPF26 NCF1 NCF2 NCF4 NCKAP1L NCOA1 NCOA2 NCOA3 NCOA4 NCOR2 NDRG1 NDUFB1 NEDD9 NELFB NFAM1 NFAT5 NFE2 NFE2L2 NFIC NFIL3 NFKB1 NFKB2 NFKBID NFKBIZ NHSL2 NICOL1 NINJ1 NIPSNAP2 NKIRAS2 NLRP12 NLRP3 NOP10 NOTCH2 NPC2 NPEPL1 NPL NQO2 NR4A1 NR4A3 NRGN NRIP1 NSMCE2 NT5C2 NUDT16 NUFIP2 NUMB NUP214 NXF1 OAS1 OAZ2 OGDH OGFRL1 OLR1 ORAI3 OSBPL11 OSBPL8 OSCAR OTUD1 OXSR1 P2RX1 P2RX4 P2RY13 PABPC4 PACSIN2 PADI4 PAK1 PAN3 PARP14 PARP4 PARVB PARVG PBX3 PCSK5 PDE4A PDE4B PDE4C PDE8A PDLIM5 PDPK1 PDXK PEA15 PECAM1 PELI1 PELI2 PER1 PFKFB3 PGD PGLS PGS1 PHACTR1 PHC2 PHF21A PHKB PICALM PID1 PIEZO1 PIGX PIK3AP1 PIK3CB PIK3R5 PILRA PITPNA PKN2 PLAGL1 PLAUR PLBD1 PLCB1 PLCB2 PLCG2 PLEC PLEK PLEKHB2 PLEKHG2 PLEKHM2 PLEKHO1 PLEKHO2 PLIN2 PLIN3 PLSCR1 PLXDC2 PLXNB2 PLXNC1 PNPLA6 PNPLA8 POLE4 POLG2 POU2F2 PPCDC PPFIA1 PPIF PPM1F PPM1L PPM1N PPP1CB PPP1R12C PPP1R15B PPP1R9B PPP3CA PPP3R1 PPT1 PRAM1 PRCP PRDX3 PRELID1 PREX1 PRKACA PRKAG2 PRKCB PRKCD PRKCE PRMT2IP PSAP PSEN1 PSMA4 PSMB3 PSTPIP2 PTAFR PTCH2 PTEN PTGS2 PTK2B PTPN12 PTPN18 PTPN6 PTPRE PTPRJ PTTG1IP PXK PYCARD PYGL QKI QSOX1 R3HCC1L R3HDM2 RAB10 RAB11FIP1 RAB1A RAB20 RAB24 RAB27A RAB31 RAB32 RAB3D RAB44 RAB5IF RAB7A RABGEF1 RAC1 RAF1 RALB RALGAPA2 RAP1GAP2 RAPGEF1 RAPGEF2 RARA RASGEF1B RASGRP4 RASSF2 RASSF3 RASSF4 RB1 RB1CC1 RBKS RBM47 RBP7 RBPJ RCBTB2 RCC2 RCOR1 REEP3 RELB RELL1 RELT RENBP RETN RFX2 RGS18 RGS19 RGS2 RHBDF2 RHOB RHOG RHOQ RHOT1 RILPL2 RIN2 RIN3 RIOK3 RIPK2 RIT1 RNASE6 RNF13 RNF130 RNF135 RNF141 RNF144B RNF149 RNF181 RNF19B RNF24 RNH1 RNPEP ROCK1 ROGDI RP2 RPS6KA4 RPS6KC1 RRAS RRBP1 RREB1 RRP12 RTN1 RTN3 RTN4 RUFY3 RUNX1 RUVBL2 RXRA RYBP S100A11 S100A12 S100A8 S100A9 S100Z SAMD4B SAMSN1 SAP30 SAT2 SBF2 SCARB2 SCIMP SCLT1 SCNM1 SCO2 SCPEP1 SDCBP SDCCAG8 SEC11A SEC14L1 SECTM1 SELENOO SEMA4A SERPINA1 SERPINB1 SERPINB6 SERTAD2 SESTD1 SGK1 SGK3 SGMS1 SH2B3 SH3BP2 SH3TC1 SHKBP1 SHOC2 SHTN1 SIDT2 SIGLEC10 SIGLEC9 SIK2 SIK3 SIL1 SIN3B SIPA1L1 SIPA1L3 SIRPA SIRPB1 SIRPB2 SKAP2 SLC11A1 SLC12A6 SLC12A9 SLC15A3 SLC16A3 SLC16A6 SLC22A15 SLC24A4 SLC25A13 SLC25A24 SLC25A37 SLC2A6 SLC31A2 SLC36A4 SLC39A11 SLC43A2 SLC49A4 SLC66A2 SLC6A6 SLC71A2 SLC7A7 SLC8A1 SLC9A1 SLC9A8 SLC9A9 SLCO3A1 SLCO5A1 SMAD3 SMARCD3 SMCO4 SMG7 SMS SMURF1 SNAP29 SND1 SNN SNX10 SNX18 SNX2 SNX27 SNX29 SOAT1 SOD2 SOS2 SOX4 SP1 SPAG9 SPECC1 SPG11 SPG21 SPI1 SPIDR SPOPL SPPL3 SPTLC2 SPTSSA SQOR SRA1 SRGAP2 SRGAP2B SRGAP2C SSH1 SSH2 ST6GALNAC3 ST8SIA4 STAB1 STAT2 STAT6 STK10 STK3 STK40 STMP1 STRN3 STX10 STX11 STX12 STX5 STX7 STXBP2 SULF2 SULT1A1 SUMF1 SUPT4H1 SUSD1 SUSD6 SVIL SYAP1 SYK SYMPK TACC1 TALDO1 TANK TAOK1 TAOK3 TBC1D1 TBC1D22A TBC1D23 TBC1D5 TBC1D8 TBC1D9 TBK1 TBL1X TBL1XR1 TBXAS1 TCF12 TCF7L2 TCIRG1 TENT5A TESC TET2 TET3 TEX14 TFCP2 TFEB TFEC TFRC TGFBI THBS1 THEMIS2 TIAM1 TICAM1 TIMM8B TIMP1 TIMP2 TIPARP TIPE2 TKT TLE3 TLR2 TLR4 TM9SF4 TMCC1 TMED5 TMEM107 TMEM127 TMEM131 TMEM154 TMEM164 TMEM165 TMEM167A TMEM170B TMEM176A TMEM176B TMEM205 TMEM219 TMEM33 TMEM91 TMT1A TMTC2 TNF TNFAIP2 TNFRSF10B TNFRSF1A TNFRSF1B TNFSF10 TNFSF13 TNFSF13B TNK2 TNRC18 TNS3 TOLLIP TOM1 TOP1 TP53BP2 TPCN1 TPD52L2 TPM4 TPP1 TRAF3 TRAK1 TRAPPC5 TRAPPC9 TREM1 TRIB1 TRIM38 TRIM69 TRIM8 TRIO TRIOBP TRIP12 TRMT1 TRPS1 TSC22D2 TSEN34 TSPO TSPOAP1 TTC7A TTYH3 TUBGCP2 TUT7 TXN TXNDC11 TXNDC17 TYK2 TYMP TYROBP UBAC1 UBAC2 UBAP1 UBE2D1 UBE2E1 UBE2E2 UBE2J1 UBE2R2 UBE2W UBR4 UBXN11 ULK1 UNC119 UNC93B1 UPP1 USP12 USP3 USP32 USP4 USP9X UTRN UVRAG VAMP3 VASP VAV1 VCAN VCL VMA21 VMP1 VNN2 VPS13B VPS26A VPS35 VPS41 VPS53 VPS8 VRK2 VSIR VTI1A WAC WARS1 WASHC2C WASHC4 WBP1L WDFY1 WDFY2 WDFY3 WDR11 WDR26 WDR45B WDR74 WWP2 XPR1 XRCC4 XYLT1 YBX3 YPEL2 YTHDF3 YWHAE YWHAG ZBED11 ZDHHC1 ZDHHC20 ZDHHC7 ZEB2 ZFAND3 ZFAND5 ZFAND6 ZFHX3 ZFYVE16 ZMIZ1 ZMYM4 ZNF106 ZNF267 ZNF385A ZNF407 ZNF438 ZNF467 ZNF487 ZNF516 ZNF524 ZNF609 ZNF703 ZNF710 ZNF787 ZSWIM6 ZYX ZZEF1
Column: jciinsight-11-199050-s098.xlsx-S2_DEG_Mono-names

Paper: PMC12890478 (part 1 of 2)
